Paper: PMC11355255
Gene lists read by software from the paper's tables and supplementary files (Rummagene). Names were converted to human gene symbols, whatever the organism studied; row order is not kept.

Column: jpm-14-00840.nxml-Table_2-Animal_No
Genes (5): C5, C2, C4A, C3, C6

Column: jpm-14-00840.nxml-Table_4-Animal_No
Genes (8): F5, ATP5PF, F7, F8, F9, F10, F3, F2
